Paper: PMC1586025
Gene lists read by software from the paper's tables and supplementary files (Rummagene). Names were converted to human gene symbols, whatever the organism studied; row order is not kept.

Column: 1471-2407-6-224.nxml--Gene_Name
Caption: The Affymatrix HG-U95Av**2**  Genes differently expressed in cisplatin resistant SCC cellsAKR1C3ALDH3B1GPINNMTMAOBNAGAFLJ12443SLC27A2SLC2A3GARSQPRTCCND3CCND1ASNSTRIM29ZFP36CREMETV5ID1ID3CAMTA2MUC1ATP1B1TCIRG1COX8KPNB2MAP2K6IGFBP3PDLIM1IGFBP7PDE8BIL13RA1ARF6GCAPIP5K1AITPR1FYNFGFR3RAB31EMS1CHST2C1SH2AFOPPLTGM2KIAA0992SELENBP1H2BFBDKFZp564J0323PON2FUSIP1DDOSTODAGRECQLDMDG1P2RAFTLINSEMA3FN33TUBA3KRT7BC008967ITGA1
Genes (7): ABCC1, ABCC2, CCND1, CCND3, GAPDH, MAP2K6, RECQL

Column: 1471-2407-6-224.nxml--Gene
Genes (58): AKR1C3, ALDH3B1, ARF6, ASNS, ATP1B1, C1S, CAMTA2, CCND1, CCND3, CHST2, COX8A, CREM, CTTN, DDOST, DMD, ETV5, FGFR3, FYN, GATAD1, GCA, GPI, H2AC18, H2BC5, ID1, ID3, IGFBP3, IGFBP7, IL13RA1, ISG15, ITGA1, ITPR1, KRT7, MAOB, MAP2K6, MUC1, NAGA, NNMT, PDE8B, PDLIM1, PIP5K1A, PON2, PPL, QPRT, RAB31, RECQL, RFTN1, SELENBP1, SEMA3F, SLC27A2, SLC2A3, SRSF10, TCIRG1, TGM2, TNPO1, TRIM29, TUBA1A, TUSC3, ZFP36
